Paper: PMC9169361
Source: Rummagene, which extracts columns of genes from supplementary tables. Genes are given as human symbols even where the study used another organism, and not in the table's order.

Column: thnov12p4181s3.xlsx-401DEGs-Gene_symbol
Caption: Supplementary table 2  Click here for additional data file
Genes (379): ABAT, ACAP1, ACP5, ADAP2, ADORA2A, ADRA2C, AGAP5, AIF1, AIG1, AKAP5, ALB, ALG13, ALOX15B, AMBP, ANKHD1-EIF4EBP3, ANXA10, AP2S1, APOB, APOBEC3B, APOC1, APOC2, APOE, APOL3, APOL6, AQP9, ARF4, ARRB2, ASPN, ATG101, ATP10A, ATP6V0A4, BAALC, BATF3, BCAM, BCAT1, C1QA, C1QB, C1QC, C2, C3AR1, CA4, CACNA1I, CALHM6, CALML5, CARMIL2, CCL13, CCL3, CCL4, CCL5, CCL8, CCR5, CD14, CD177, CD209, CD244, CD274, CD300A, CD300C, CD300LF, CD33, CD48, CD52, CD53, CD7, CD72, CD8A, CDX1, CEP89, CFAP92, CGB5, CHI3L2, CHIT1, CHRNA1, CIMIP2B, CKM, CKS1B, CLDN14, CLEC12A, CLEC4A, CLEC5A, CLEC7A, CLK1, CMKLR1, CMKLR2, COL11A1, COL9A3, CORO1A, COX7B2, CPLX2, CRTAC1, CRTAM, CSNK1A1, CST7, CT83, CTSK, CXCL10, CXCL11, CXCL9, CXCR3, CXCR6, CYP1A1, CYP2W1, CYP4F2, DAB2, DACT2, DCSTAMP, DGKA, DIRAS2, DISP2, DMRT3, DMRTA2, DOK2, DPH6, DUOX2, DUOXA2, EIF2S2, EPYC, EXOC7, FABP7, FAM133A, FAM178B, FAM228A, FASLG, FBXO38, FCER1G, FCGR1A, FCGR2A, FCGR3A, FCRL6, FERMT3, FOXH1, FPR3, FTL, GADD45G, GALM, GALNT17, GBP1, GBP4, GBP5, GDPD2, GFPT1, GKN1, GLB1L3, GNLY, GOLGA8B, GPR25, GPR84, GUCA2A, GZMA, GZMB, GZMH, H2BC11, HAPLN3, HAVCR2, HCST, HEATR9, HERC4, HGF, HK3, HLA-DOA, HLA-DPA1, HLA-DQA1, HLA-DQB1, HLA-DRB1, HMOX1, HOXA1, HOXB3, HOXD1, HOXD3, HOXD4, HSD3B7, HSPA6, ICAM1, ICAM4, IDO1, IFI30, IFNG, IFNLR1, IGFBP2, IGFLR1, IGSF21, IGSF6, IL13RA2, IL15RA, IL18BP, IL18RAP, IL21R, IL27, IL2RB, IL32, IRF1, ITGA11, ITGAE, ITGAL, JAKMIP1, JMJD7-PLA2G4B, JPH4, KAT6B, KBTBD12, KEL, KIAA0319, KIR2DL1, KIR2DL4, KIR2DS4, KIR3DL2, KLK10, KLK11, KLK2, KLRC1, KLRC2, KLRC3, KLRC4, KLRD1, KLRK1, KRT81, KRT86, LAG3, LAIR1, LAT2, LCK, LDB1, LGALS7B, LGR5, LILRA6, LILRB2, LILRB3, LILRB4, LMNTD2, LPIN3, LST1, MAD2L2, MAP4K1, MARCO, MDM4, MED8, MEGF10, MME, MMP11, MOGAT2, MORN3, MRC1, MRPL33, MS4A7, MSH3, MSR1, MUC15, MYLK4, MYO1F, NCDN, NCF1, NECTIN2, NEFL, NEIL1, NFAM1, NKG7, NLRP7, NMUR1, NOX1, NOX4, NPAS2, NSUN6, NT5DC1, NUTM1, OBSCN, OGT, OLR1, OSCAR, OTOA, P2RY6, PADI2, PAK3, PDCD1, PEA15, PHGR1, PI3, PIK3AP1, PILRA, PLAAT4, PLCD3, PLCG2, PLEK, PLEKHF1, PLLP, PLXNB3, PPM1N, PPP1R14D, PRAC2, PRAM1, PREB, PRF1, PSMB9, PTPN7, PTPRCAP, RASSF4, RCN3, RCSD1, RENBP, RGS4, RGS9, RHEBL1, RHOBTB2, RIPK2, RNF157, RNF44, RTN1, SANBR, SCAMP5, SCN4B, SDK2, SDS, SEC13, SELENOM, SELPLG, SEMA4G, SFTPB, SIGLEC1, SIGLEC5, SIGLEC8, SIGLEC9, SLA2, SLAMF8, SLC11A1, SLC25A27, SLC35A2, SLC39A7, SLC5A6, SLC7A7, SMCO2, SMCO4, SNX14, SP140, SPATA20, SPINK7, SPRR2A, SSH3, SST, SSTR5, SULT1A2, SUSD3, SYCE2, SYNGR3, TAGAP, TAP1, TARP, TBC1D10C, TBCK, TBX15, TBX21, TCERG1L, TGM2, TLR7, TMEFF2, TMEM14A, TMEM154, TMEM52B, TMEM94, TMPRSS11D, TNFRSF19, TNFSF12-TNFSF13, TNFSF4, TOGARAM2, TREM2, TUBGCP6, TYROBP, VMO1, VSIG1, VSTM2L, VWA8, WARS1, WDR27, WEE1, WHR1, WNT2, XIRP1, XKR9, ZMYND15, ZNF608, ZNF683, ZPLD1

Column: thnov12p4181s4.xlsx-Sheet1-Lambda_log
Caption: Supplementary table 3  Click here for additional data file
Genes (20): APOL6, BAALC, CACNA1I, CIMIP2B, CLK1, CRTAC1, CYP4F2, GALM, GPR25, HGF, KLRC1, MAP4K1, NEFL, NPAS2, NSUN6, PHGR1, RIPK2, SCN4B, TMPRSS11D, TUBGCP6
